Source: Rummagene, which extracts columns of genes from supplementary tables. Genes are given as human symbols even where the study used another organism, and not in the table's order.

Genes (2404): ZNF703 OSGEP ELL3 MXD3 HOXA6 RGS12 C10orf67 H4C7 ALKBH5 ZC3H4 SUOX NAGA OR51E1 MADD PTGFRN PDF CORO1C GINS2 RCOR1 KCNN3 ARHGAP4 P2RY4 AP5S1 H2AC13 FBXL18 ZNF778 SRP14 STARD7 SLC2A1 HSF1 IQCK E2F2 SLC25A32 PAM CBY3 CYB561D2 C2CD5 SIVA1 STC1 AUP1 SOX13 IRX3 SLCO3A1 FNTB PHF1 KRT86 PSMB1 VPS36 MCM3AP ENTREP3 CHD9 MANF PCGF1 DDX5 ACP6 CISH PHYH DRC4 ZNF517 MARK2 MRPS12 MZF1 TTC7A KRI1 TPGS1 ETS2 ZFHX3 APTX COPS6 TAF15 DTNA RNF41 FOXO3 RIPPLY3 CLDN9 ANXA2 RSAD1 SECISBP2 NOP53 C12orf57 LRIG1 ATP13A2 PATZ1 RHEB NOL9 FBXO30 TNPO2 KDELR2 RBBP9 SYTL3 TRAPPC1 PRC1 ZNF750 STRA6 HECTD3 LHFPL7 SMPDL3A MVP PMS2 KIF5A CNOT8 ZNF436 SLC38A12 TBL1XR1 HOXD9 TRIB3 MDM4 GMPR2 SRSF3 SYT13 CHRNB2 CYRIB FAM110C FOXP2 DEAF1 ALDH3A1 CCDC97 EIF3D DCAF13 HNRNPK DUSP10 AFG1L DYNC1H1 NIPSNAP2 NYNRIN AP4M1 ATF1 MIER3 MT1X ABTB2 NBPF1 DARS1 DDX17 KCNH5 COL22A1 ZMYND10 CADM1 CCNE2 SIN3B B3GAT1 ATF5 E4F1 TMEM127 SOX4 SLC3A1 SYPL1 SNRPD3 KCTD1 LTC4S ZHX2 HNRNPA2B1 H2AC18 ACTN4 SS18L1 H2AC25 MOSPD3 CHST15 H2AC4 KLF10 SOX2 INO80D ATF7 OTUD1 CEP250 PROCA1 PRMT3 PAXIP1 RALYL RPS19BP1 AGO3 BTBD2 PIGV TXN TNFRSF14 FAM13B GCDH DNAAF19 NUP50 HOXC9 ENO3 EME1 DDX3X NR1D1 NGFR LPXN STEAP3 ELF3 PIM3 DNM1 KLK2 IFT140 VPS28 TRIM28 METAP2 DAGLB SIK2 ABCB6 GET3 KCNH2 MRPL23 SCO2 RIMKLA FLRT1 VEGFA POU2F2 MEIS1 CALML3 CHRNA3 S1PR2 CLK1 NOL12 TP73 CCT4 LZTS2 TNNC1 SMDT1 GNAI2 KIFC2 UBE4B FOXJ3 CHAD PRIM2 ZBTB26 PAX9 IGFBP2 EIF4G2 NEK8 SLC4A2 CDC25B LAG3 TBCC HCST TPM1 PTPRCAP ID3 ID2 TUBG1 FEM1A ZMYM3 GORASP2 HMG20B CCN6 HNRNPF SLC36A4 BCL11B ZNF700 TLN1 CDKN2A SANBR MAPK13 PPM1D DNAJC18 SUGT1 PABPN1 KCNK17 YEATS2 PPP1R1B KCNC4 METTL27 SET RAB6A AHDC1 PRTFDC1 CCDC107 KIT CCDC142 CABLES1 UBTF CALM1 TMEM121 PGM2L1 FBXW12 HHAT MMAA CRIP1 SREBF2 BCL2L2-PABPN1 STX10 MYL6B CHEK1 BLCAP ZNF775 PPCS TNFAIP2 APP UROD VCP MRPL24 C2CD3 CLN3 ARL3 MTNAP1 FADS1 TUBA1B RCOR2 ATP2C1 THOC6 PPP1R15A IRS2 COMMD3 ANKRD39 KDM4B FAM47E USP42 PSMB2 PPP1R27 KHSRP NR4A1 ATP5F1D METTL25B PPP1R37 MAPKBP1 SERPIND1 OCEL1 BBC3 LZIC FCGRT ZBTB21 STPG1 ARID5B GPC1 NKAIN2 CDC42BPG CWC15 RAB40C RABEP2 PLEKHJ1 SCNN1A MAP7D3 H3C12 CYB561D1 ADCK5 TSPYL2 PDXP CAMK2N2 MATN2 MID1 LMO2 JPT1 CENATAC S100A6 TMEM219 EPCAM MYL11 TMEM63C EWSR1 TP53INP1 INTS8 C1orf115 UBN1 DSE GFRA4 JUN SEZ6 ARHGEF3 NDUFAF6 DOHH GATD1 AXIN2 GOLPH3 UQCC2 NFKBIL1 DHX35 MIDN TRIM9 STMN3 ITFG2 BUB1 ST13 CRELD2 CSMD3 GPX2 GPX1 BARX2 ZMYND12 SGSH SLC11A1 GYS1 ACAT2 TTI2 CCDC7 PABPC1 EFHD2 CIZ1 TAS1R1 PPP1R12B FRMD8 ALG3 CCDC88A COPS7A TCEA3 YJU2B TCTA ABLIM3 LAMTOR1 EFHC1 FLOT2 SCRN2 HCN3 ABCA1 ESRRA PPP1R9B SETBP1 HSD17B10 PCF11 ZBED5 FAM131C LMF2 EMG1 MGAT4B WNT7B CBX3 APBB3 EPC1 TGFA ATN1 GAL3ST3 CD44 PLXNB1 DBH DVL2 ECHS1 MARCKS CD59 SLC9D1 WNK1 CHD4 TMEM184B GP5 IFT27 KCNB2 BAG4 SNX24 GPBP1L1 BCOR FNTA CARM1 PGLYRP4 EBF1 CSNK1A1 TNRC6B XTBD1 RUNDC3A DR1 TFE3 THNSL1 PKNOX1 WDR82 GRINA CIRBP TBCB RASSF1 HIP1R KREMEN1 NUMA1 ARG2 KBTBD2 TRIM37 BAZ2A TMEM63A GSE1 CNIH1 BAK1 CISD3 MRPL10 RUVBL2 PARS2 MRPS28 CNPY4 CYP2R1 DHX8 H1-10 DGCR8 SNRPE HK2 DPM2 SRSF2 OTUD5 GPR3 NIBAN1 CLDN19 GNAQ SYVN1 SCPEP1 CMBL TTC6 CAPRIN1 CIMAP1B EP300 RPS6KA1 PHAF1 DNAJC16 PPP1R13B CLDN4 FNDC3A DHX37 WDR18 GMEB2 SOX9 TRIM7 FASTK SRP72 MAFK MXD1 GPR84 ANO6 DESI2 CLCN7 PET117 MAPK8IP2 OTUB1 TBX6 GLRX3 SKA2 CENPM DYNC1LI2 PCNT GSS GCLC LMO3 TBC1D10B CKAP2 ST14 NFKB2 EIF2AK1 DNAAF10 ZNF579 SLC25A3 LRRC14 SLC26A11 KBTBD3 GALNT10 CLTB FDPS SBNO2 HSD17B6 ZNF219 PIGP HOMEZ PRKACA DHPS MIER1 WSB1 HEXIM2 UBC FOXK1 PCGF2 LYRM7 SRRT CHMP2A DDIT4 BCL2 HOXC4 GPR37L1 HSPB6 SYNGR4 SH2D6 B3GNT8 MGAT1 SREBF1 RBM15B RPP25 AHCYL1 MAML3 ZSCAN20 SPATA21 BOD1 TOLLIP RBCK1 HNRNPR PGAP1 S100A2 HOXA4 NECAP2 CKS2 SLC7A6 PRNP EDC4 CEACAM3 DENND6B SLC39A5 RPL12 CBFB TK2 ATF4 RPS11 PFN2 HSCB FOXH1 AKAP1 CBX6 CTHRC1 SLC12A2 NASP EXT1 AIMP2 NIN PDIK1L TRIM46 FANCC EFR3B CD151 PTRH2 NTMT1 SNRPA ALDH4A1 SMAD7 CD19 REPIN1 RPS6KA4 UBE2D2 DDA1 TMEM270 PDLIM7 SLC16A13 ERCC1 GGCT SLC35F6 SHKBP1 TOB2 NDUFS2 NEBL FGF9 EEF1AKMT3 GLUL BATF2 AFF1 DHRS13 KLF1 EOLA2 STING1 RETREG3 MTMR11 ZNF580 IRF1 APPBP2 IQCN GOLGA2 TUT4 LBR PAXBP1 FOXG1 DCAF15 PRDM6 SLC45A1 SRSF5 CLTC KRTAP5-6 CTDSP1 S100A4 IQCE HOXB2 TBC1D8 SHOX2 PANX2 SUMF2 LTBR TMEM229B EHMT1 TASOR EPB41L4B FKBP2 SYT8 GPAA1 PIGT MAP1B SULF2 DIP2B LRSAM1 PLEC TNNI2 MED31 HMGB2 MRPL51 RIBC1 CEBPB ARHGAP21 CUL7 SLC25A11 CALML6 GNG3 ALDH16A1 NHERF1 SLC7A5 ZNF217 TCP1 CTSV H4C5 CHST1 GABARAP ZNF865 TP53AIP1 TOX2 COTL1 FKBP5 CCNG2 MLXIP ZNF254 KIF17 APAF1 TSHZ3 SETD2 WDR33 KLF3 EGLN2 SLCO5A1 ELP5 PSMG3 UGCG ASPHD1 NSMCE2 TOR1AIP1 ZBTB18 TAF4 DCPS ZEB1 RPL19 RHBDD3 ZFHX4 LZTR1 CPLX2 ARHGDIA LPIN3 METTL23 KHDRBS1 SLC26A9 DCTN2 NME6 GGT7 RHBDL3 WTAP EMP3 C1QTNF6 MBOAT7 KCNH6 DYNLT1 DNAJB5 TRIO LHX9 A3GALT2 POLR3E MYL5 KIF26B EBAG9 WWC3 MORF4L2 SP2 MCM10 SCRIB POFUT1 OSBPL2 CDC42EP3 PLCG1 ZBED11 CROCC SEZ6L2 RBM8A AGAP3 ARRDC1 YBX1 PRRT2 TEP1 CFLAR SLC35A4 HOXA10 STT3A LRRC24 SSNA1 SF3B2 ENOPH1 NEUROG2 CEP85 FBXL4 THAP1 CRACDL HCFC1R1 CDH1 MTCL2 EZR AGK BICRA STX3 H2AC20 HEXB HMMR HOXC10 TNRC18 FLAD1 CSRP1 TOR2A PRCC ZDHHC5 DGKA TMEM88 CRABP2 CACNB1 PLEKHA4 HOXD10 PDE4DIP RWDD2B HTRA2 GET4 FDXR UBB AUTS2 YWHAZ TEKT2 MTDH MSL2 DCLRE1B MGAT4A TLE3 KMT2A CCDC33 RNASEH2A SPATA6 SBK1 ENAH VTI1B PSKH1 PANK2 SYNE2 RFX2 P4HB AGTRAP CAPZB PTCD1 NUAK2 GPR179 PYGB MAVS PNO1 PYCR2 HOXC6 TGFBI STIM2 RIBC2 GDF11 SCAF11 ACTMAP NAA38 TRIR LTAP1 HEY1 JUND SRGAP3 PRDX5 GAS2L1 PMEPA1 PBX3 DNAJC9 NEFM BCL2L2 TIPARP KRT18 SF3A2 MYO18A FAU TEX264 MIF ST18 MYH9 MSANTD4 GLB1L NOS3 ANKRD61 ZNF367 YEATS4 RXFP4 PARP10 METTL8 SACK1D GTF2IRD1 FOXA1 PLK2 IGFBP5 SPINK4 RARA TSEN34 MTSS1 TRPT1 PEDS1 MAZ RAB4B PLXNB2 DBNDD1 IGSF21 PPP1R15B KRT83 ARRDC3 SUN1 ARID2 MBD2 HSPA8 BAZ1A NFIC HNRNPLL FOXO6 BCAT2 NDRG2 PRMT2 PHRF1 PHF12 ELAPOR2 B9D2 DLG1 WDR76 H4C2 FAM53C DHRS1 PDE6D LDLRAD4 PLP1 PLEKHG2 POU2AF1 HOXA2 MYT1 BCL9L MBD6 KLK9 NNAT RABL6 TBCA H3C10 ZFAND2B DHRS11 RECQL4 SOX12 UBE2B AAMP TPBGL CPNE2 PGBDF ARHGAP42 SACK1G GRK6 DHCR7 TXLNA SIPA1L3 ACOX3 FTL STAG2 RNF187 APBB2 KCNAB3 CORO1B CC2D1A PRXL2C CLK2 TRIM8 FABP7 MTX1 USP27X WFIKKN1 ASCL1 CTDSP2 SAP30 PGP DSTN HOXD11 ESYT2 RBM39 ZNF672 ODC1 DRC8 CSPP1 DPY19L4 SLC6A1 ILK GTF2H1 KRT8 RNF31 LRFN3 CDKN2B NMRK1 HOXB5 KNOP1 NEURL1B APRT ARHGAP5 PUF60 AHSA1 XPO1 CRIP2 CHAMP1 TMCC2 PTPMT1 TXNIP SLC25A45 MRPS23 ACSF3 N4BP3 TAF1 KMT2C DCLK2 AKT1S1 SLC27A5 IDH3G CDK5R2 SACK1F PRORP GRHL3 ZNF79 MAPKAPK3 PPIL2 BTBD19 TRAF3IP2 CLCN5 CDKN2D RHPN2 TMBIM1 LMBR1L RHOB RNF139 ZNF706 LGI4 CHKB SSTR5 ABHD12 PIK3R3 PFKP FOXD1 KRTCAP2 BCL11A ADRA1D MEGF8 PRR15L AMER3 GSDMD BZW1 TREX1 SF3B4 RNF6 CCDC57 ZNF77 ABCC10 LSM7 GPCPD1 UBE2M H2AC21 HNRNPH1 PPP2R5C C9orf40 UBASH3B ANKRD37 MLST8 PGD MRPL14 TOX POLR2L NAIF1 PTPRH TMEM63B SARNP ATP8A1 TMEM39B PSMB7 HNRNPA1 KIF9 GBA2 TUBA1A SFN PDAP1 EFNA3 EEF1B2 TAOK1 FBXL15 WDR55 HNRNPA1L2 PADI3 CEP57L1 AKR1A1 TMOD1 ANAPC2 CPLANE2 TNFRSF1A VEZF1 PIM1 MKNK2 TBP CEP350 ZNHIT2 WFS1 DYNLT2 GLYCTK SLC47A2 KDM4A UPF3A RAB24 TESC ABHD2 RTL10 RNF26 ACVR2B SEMA5B APEX1 THAP8 H4C12 PA2G4 CHEK2 CELA2A TRIOBP RC3H2 PRICKLE3 SEC14L1 SKIDA1 PPAT PSD NXN ATP2A2 SLC39A4 WRAP73 MEF2D GGCX EDN2 HPD SPATS2L FKBP4 RAD52 PFN3 TWF2 ARL4D VEGFB CCNI FKRP ADSL CD68 MPHOSPH9 ZNF43 RHOF AP3D1 RASD2 UBAC1 NOS1AP ZFP36 EXOSC5 UCP3 HEMK1 SIK1 CDK9 OSTF1 CSNK1D HNRNPUL2 UBE2Q1 SFPQ PBRM1 R3HDM4 ACKR5 MYC NDUFS1 CDK5 MLLT10 IMPDH2 AMDHD2 TMEM203 PLA2G2E ATP6V0C SEC16A SYTL1 KCNK9 AASDHPPT EIF4G1 BCL9 UCHL1 COX20 TMEM132D CLSTN3 TMEM238 TFRC PTK7 TRIM41 SLIRP SARS2 SEMA4B STAC2 EGR1 RAB3GAP2 ETNK1 PROX1 HEXIM1 ECE2 KMT2E KLHL24 POLR2I TNPO1 PTMS H2BC9 C22orf31 TPD52 ZNF799 THBS3 NDUFA11 ST6GALNAC2 NFATC2IP CDK2 EFNB1 NOP9 RHOH BUD31 NACA SINHCAF ATP5PD ZNF488 INTS1 MAPT CXXC4 C18orf32 MAP3K6 INSIG1 SAE1 MTHFS MORN3 SRSF4 PIP4K2B DCTN6 DNAJC14 MEX3B ERC1 BRAT1 TSFM MAGIX GDF5 PXN DNASE2 KIF16B SHC1 SREK1 PARP2 DBN1 PTGR3 TRIB1 ARID1A PPIC SWI5 SPAG9 OAZ1 KLC1 DRAXIN GZF1 METTL1 CHD3 UCK2 UBE2T RHOA ZDHHC15 CD164L2 MGLL PNKD FGD2 NOP2 KCNK3 TUBB2B CCNL1 KLK13 COPS3 TRMT9B COL1A2 RNF170 PTPN6 MELK MTA2 SFXN2 BCKDHA ATP1A3 NMNAT1 RNASEK PSMA7 TMEM70 ATP5F1B PHETA2 MMGT1 FAF2 LSM14B TEDC1 AP2S1 GMFB TCF20 BRSK2 OVOL2 OTP DNER PIK3IP1 H2AC17 WDR6 TPRG1L NANOS3 TYMP SMC1B UBAP2L HOXB4 WDR13 MTCH1 RRBP1 L1CAM EIF4A1 COPS5 TTC12 RABGAP1L ZNF250 C20orf144 MBTPS1 HYAL2 KLF6 MAPK11 HDGF ODAD1 ITPKB TUSC2 AGO2 SMIM15 EFNA4 ORC2 TLCD1 SMU1 DPYSL3 THRA KRT19 MSRB1 WDR90 SEMA3G PRMT2IP FAXDC2 CIMAP1D CTDNEP1 ASAP2 POP7 RPL23A PXDC1 SEMA3F BAMBI LPCAT3 ZNRF2 TESK1 ST3GAL5 ZNF844 HOXB3 MAPK12 ADPRS CDK2AP2 PANK3 ZFAT TUT1 HINT2 SLC1A5 ZNF487 HES1 DMPK IER2 MYORG PPP2R3C TMPRSS7 PCDHB1 NDUFAF3 SCAMP1 KHDC4 SORCS2 BACC1 PNLDC1 PLXNA2 TWSG1 CRTAC1 ARR3 ALKBH6 FLNA CDKN1C ATAD3A KAZALD1 RHOT1 C9orf50 ARIH2 EFTUD2 LAMA5 EGLN3 ALOX5 SOBP PDK2 IGBP1 PSME2 HINT1 PAICS OXCT1 FYN TMEM91 CHGA IRX2 MSI2 TLE6 NKX2-1 PFKL PEX10 ZNF34 MED24 LRIG3 NOL4 PMEL GPR25 BRSK1 ALDOA HIP1 PCDHA11 ACTL8 CNTROB MSMP RANBP3 ENC1 LIX1L SQSTM1 SYNJ2 SPAG8 ZCWPW1 SLC49A3 ID1 CHRAC1 KCTD14 LRRC37B CD69 DDX41 CDC25C TFF1 H1-5 ATXN7L3 PTK2 LETM2 CEND1 PPP1R35 GRIPAP1 PPME1 HOXD8 LSM1 TEAD1 GNB1 TBC1D23 PSMD9 BCL6B HOXB6 REX1BD GSTO2 LIMK1 HIPK3 NCOR2 DOK3 PRIM1 WDR73 EMC9 ISG20L2 POU2AF3 ARF6 TBL2 KLHL27 PHB2 CCT8 HIPK1 MRPL49 L3MBTL3 RBP5 PIK3R2 ATG9A SLC25A22 PODNL1 LURAP1 CPEB2 ANXA2R CDK5R1 CIC ESRP1 CCM2 RCCD1 UBA1 CSGALNACT2 NELFCD PHF21A STON2 GNAT1 MCHR1 TXNRD2 BMI1 NAV1 PTGES3 IRX5 CDC16 SLC12A5 ZNF608 DHX30 MAMDC4 STK16 RHOG ARRB2 ABCA7 NBN RPL3 SHMT2 FMC1-LUC7L2 CDC5L KLHL2 TBC1D24 H2BC13 TMEM253 TCF12 MEAK7 MBNL2 UPRT MB POMGNT1 CTBP2 DNMBP XBP1 CASP9 PSME1 TTYH3 NDUFV3 GAMT DZIP1L GSK3A TRIM52 MRPS16 DQX1 TMEM51 TUBA1C SLC22A8 BCL7B KRT74 SERF2 TMUB1 SRPK3 PIP5KL1 TMEM171 RPL7 PIH1D1 IGFLR1 MAT2A GNB1L NUDCD2 GNL3 HNRNPA3 CHL1 PPP1R16A TPRN ANKRD36 BAZ1B GDF15 PEX2 STAG1 BRI3BP ISLR2 SCAND1 DVL3 B4GALT5 RDH10 SYNCRIP TMED2 RAI1 ZNF395 PLAU JMJD6 TMEM150C ERMARD PDZD4 HOXA9 CTSD PPP6R2 CACYBP MRGPRE SHB PHF23 DGAT1 AKAP9 MYO1D U2AF2 GAPDH ALKBH1 FAM43A GNAI3 TBC1D17 DAZAP1 CXADR CBLN3 POLG2 NTN3 BCAR1 TLE5 KCNA1 CDH22 BDP1 CABP4 KLHL18 KRT15 CHD2 DUSP26 BTC SEL1L3 MARVELD2 ORAI1 AACS CCDC120 LBX2 DALRD3 GSTZ1 ATP1B1 ZFTRAF1 H2AC16 CDCP2 SRSF1 KDM4C HILPDA BCL2L1 AKAP8 SLC9A3 SMIM29 PCDHA9 IL6ST GRWD1 KRT31 ARPC5L CRMP1 DNAJC4 NABP2 XPNPEP3 SORT1 H2AC6 DCAF17 ARX U2AF1L4 FRS2 TMEM160 PHIP GPR146 AGPAT3 BLTP2 ST3GAL4 PCDHA12 KCNJ5 SMUG1 SMARCC2 CNFN NUDT8 LRRC59 SETD1B ZSWIM4 PUSL1 TRMT112 C19orf67 PIK3R4 ZNF337 AURKB CSTF3 KLK15 POLR3F SERPINF1 NUDT2 ZNF878 SKA3 CBX5 IRF2 BTG2 DYNC2I2 TOPORS ITGA10 PSENEN TMPO CD63 MFSD11 PAOX CDK16 NT5DC2 LSMEM2 NALF1 CIAO1 GPR180 SHC3 CAPN1 C1R ZWINT CTBS CDKL3 H3C2 PPIL1 BMP7 FRMPD2 BICRAL BSG ZFAND6 LOXHD1 KDM4D NOTCH1 MIER2 NDOR1 RERE C2CD2L TMEM187 MIEF1 DDB2 ONECUT3 BRICD5 INSM1 TMEM179B GUCD1 CD82 DMTF1 CCDC117 ANP32A COPS7B ZNF785 CHRNA9 DNMT1 MDM2 SLCO2B1 PHF7 CANX MYLIP CENPB KLHL29 OXSR1 S100A5 CUEDC1 AP3B1 DNAJB2 NCAPD2 USP16 TARS1 IFFO2 CKLF-CMTM1 PERP WNK2 SKAP2 GINS1 KLF7 GNG5 CABP7 POLI SOD2 PKLR RRAS PIK3CA NISCH ATF7IP FAM174C CTRL PRKAB2 CD9 TUBGCP6 ETV7 SDK2 TSPAN1 TXNRD1 DCAF11 WDR81 SCARB2 RMND5B REEP3 C21orf58 TIAM1 LMNB1 CCDC106 TMEM178B HES3 EEF1A1 RAB36 DYNC2I1 MT2A MTRFR D2HGDH TTC9C SH2D3C RPL13A FRY GPR148 PRR11 CCDC177 ALG12 MAFB RBX1 ACOT7 EYA2 NCAM1 TOR1AIP2 PLIN5 ZNF20 TRIP6 CPSF4 MAT2B SPEF1 ASB16 SCRT1 SCAMP3 BTG1 JUNB SSBP3 CKS1B GGA1 ACVR1 TRMT44 TXNDC11 RNF213 CELF1 NFAM1 CLIC4 WNT11 PTMA FBXL5 FGFR3 SETD5 FBXO32 ACE RIMS2 DNAI4 TLX2 DCAF7 ZNF445 EEF2K C10orf95 SIX5 NDRG1 ACTG1 ANKHD1 CNKSR3 ZNF318 SOCS2 PHPT1 TP53TG5 KCTD13 TXN2 TFF3 ANKRD13B FZR1 PPP6R1 PIGO CA10 CDT1 RHBDD2 RPL28 TUBB2A CHD1L ATP5MC2 LENG1 CDK8 TAF12 COMMD1 HLCS MLF2 MSMO1 MESP1 KLF13 CASC3 ZNF827 CSKMT IGSF9B PLAGL2 PTP4A3 BCR H2BC5 MYL6 ZBTB6 RSRC1 RPL30 NELL1 NXPH4 SH3TC1 SESN1 ACTL10 DERL1 GPATCH4 SNX2 PSCA CMIP ARHGEF40 PCMTD1 ZCCHC3 TMEM69 ATP5MG CATSPERZ RPL17 KIF24 SH3BP4 GPR61 MTMR12 TAGLN3 THAP7 ARHGEF17 SC5D PRAF2 PRDX1 ESYT1 CFAP298 HNRNPL C1orf53 TINF2 SPECC1 ANKRD34A BAX RASD1 FOXP4 FIZ1 COG1 ZNF491 HOXC5 IGFBP4 EPHX1 USP34 COX8A VIPAS39 ECE1 SPEN N4BP2 PTPN1 KCNJ11 KIF21B ZNF692 AZIN1 DZANK1 H2AC15 HNRNPD U2AF1 PPP1R14B POPDC1 APOBR ZNF263 H3C7 IRF2BPL RASSF7 ZNF44 PITPNM1 TSPYL4 KCNN4 KDM2B PAFAH1B1 TAS1R3 VPS37B ZBTB45 CAPG H2AZ2 FXYD1 POMT2 SMC1A LRG1 CAMSAP1 RXFP3 YBEY STIM1 ACTB RPL27A BHLHE40 TSPYL1 AJUBA PRKD2 CASZ1 SNX3 DYNLL2 GRIK3 TMPRSS9 NWD1 CALM2 SLC25A25 P4HA2 CBX7 SLC9A6 CDKN2C CYS1 HSPB1 RALGAPA2 KGD4 MCM7 ENO2 TTC3 ADARB2 H4C4 CBS ARL6IP4 HOXA5 CREB3 GNB2 MC1R LGALSL LRATD2 PLCB3 TOB1 CKLF NKX3-2 NEDD8 KLC4 TSHZ2 NT5M H2BC15 UQCC5 LY6K EXOSC4 MEPCE LSM4 RTN4RL1 PRXL2B PADI2 VCF1 EPM2A CEACAM6 RRP8 KDM3B TUBB3 PAGR1 GOT1 TMX1 PCGF3 KDM6B ADCYAP1 RBM38 MAN1C1 CAMKK1 NFATC4 PRCD H2BC17 COMT CXCR4 ZC3H7A RAB30 TPI1 HMCES VPS53 ZC3H10 GTSE1 MICOS10-NBL1 C1RL FAM91A1 TMED6 GLYR1 SCOC LRTOMT KIAA1586 ERCC6L2 PLA2G2D NIPAL3 CD2AP USF2 CADPS CDCA4 TSPAN4 ANKZF1 OR51D1 ADSS1 MBLAC1 PARVG SYNJ1 GSTP1 CTCF ITGA3 IER5L RGP1 NCAPH2 TNK2 MRPL2 PFN1 EPHB3 KRT84 RANBP1 IL4I1 STRN4 BMF PCBP1 TMEM143 RAB5B TRAPPC9 NADSYN1 ARL8A CSNK1E ZNF689 YY1 CDV3 SORL1 MRPL18 TCEAL3 NUP153 KCNK10 CEACAM5 HECTD1 EEIG1 FNBP1L HOXB1 MRPL27 CEP95 ZNF532 PWWP2B HOXD4 SEC23B NFE2L2 UBE2S SMAD5 KLK14 HOXB7 RAB3B ABLIM2 DHX40 MYCL EPS8L2 EFNA2 METTL16 ST20-MTHFS LHX2 KMT2D CLDN6 CDK5RAP3 SPSB4 DACH1 RPH3AL DYNLRB1 ICOSLG NFIA CYGB INPPL1 ZMYND8 FATE1 ATG4D XRCC2 HOOK3 SIT1 DTX1 DDIT3 TAF6 C11orf91 SCAMP5 TMEM80 NIBAN2 HOXA7 FARP1 INSR SH2D5 ASF1B DNM2 POLR3B OTUD6B RUSC1 SHARPIN ATP6V1F HOXA3 CBFA2T2 HMGN3 CLSTN1 LRP4 CEP290 NOP56 LDHA ZNF581 GPRC5B PPP1CB TMA7 MAPK8IP3 PRKCE DHRS7 CRYBA2 DOCK9 KIAA1549 PDE7A HNRNPU EMD POLR3GL KHNYN OLFML2A STK25 HDGFL2 TMEM14A MAP3K7CL DPP9 MFAP1 GATAD1 GIT1 CYP27B1 KEAP1 SLC25A29 GSK3B FXYD7 LDB1 PCSK2 SUN2 CYB5D1 RPL8 LIN37 BSCL2 PPP2R1B AKIRIN2 PPP1R3E UBR4 ADNP NKX2-2 DNMT3A DNAJC27 ISLR POU3F3 SRSF7 FBRSL1 ATP5ME MICOS10 CASD1 AJM1 IKBIP ACSS2 MMP24 STARD3 VMAC MADCAM1 VMP1 BZW2 FBRS GGNBP2 CELSR2 SYNE4 HNRNPDL ZNF516 SOCS7 ZNF3 H3C4 ZNF852 H2BC21 ZFP91 WDR62 CYB561 FUOM SRA1 DPH1 RPS10 ENTPD6 ACO1 RPL41 KLK10 TBC1D14 NMB PLP2 GADD45G TLCD2 HSPBP1 ALCAM FBXL14 FOS C3orf18 H2BC26 REV3L RMI1 DUSP22 GMNN CBX4 RAB34 SLC17A5 MRPL48 CNN3 CDKN1A TGDS ECI1 CDK17 STC2 RAD23A MTAP EXTL3 NUP62 BRME1 PHF10 PPM1M ARID3A ADCY9 DYNLT4 H2AX TRMT2A HOXB8 CPT1B SLC12A7 RAB1B PCDHA8 HOXA13 MRPL34 SLC25A39 HINT3 BCAS4 NR4A2 CEP72 ACSS1 KIAA1671 DRD2 DCUN1D2 RPL7L1 MAP10 SCAF1 CDK2AP1 HPS5 ZNF48 DACT2 CREB3L1 ZBTB7B FADS2 PHF20 LIPG RTEL1 KCNQ3 PPP4C LTBP4 PELP1 HCFC1 EPB41 C20orf96 GPBP1 WDR87 H1-4 H2BC14 BAP1 MYH7B FAF1 BTG3 ABHD8 NAPB PEF1 MRPL17 NUPR1 GTF2A1 BLVRA ABHD11 HNRNPA0 PAQR8 JMJD1C S100A3 HOXA1 CPE ZNF23 RNF11 EPHX3 PEX11B FAM8A1 HDAC10 ZFP36L2 MARK1 OGFOD2 ABCB9 ZFP41 RPL35 ACAP3 ARHGAP11B ADAMTS4 HNRNPUL1 CPSF1 HOOK2 XIAP RAPGEF5 PRKCH C1orf216 RALGDS NR4A3 PRR14 GTF2I ANKMY2 FAM131A CYP51A1 ARHGEF2 APMAP SDR39U1 ATXN1 SLC5A1 CLDN3 NFKBIA NUP85 RNF167 ERF SMG9 SPAG7 SSR4 NIPAL2 ELP6 IP6K3 HOXA11 COPZ1 TTC31 AP4B1 CDC42BPA WNT5B SEMA4C ZNF688 NR6A1 MBIP IRF2BP2 BCL6 S100A9 ORMDL2 PATL1 TMEM82 MPDU1 TRAF4 COXFA4L2 DPAGT1 PSMB3 SRP9 SSBP2 CELSR1 QRICH1 SZRD1 TASOR2 MAF1 ARID1B ZNF691 TLE2 F12 KLC2 RRM2 MIA UMODL1 NFKBID RIGI VAV2 AMOTL1 NTNG2 OR51F2 SCGN TSHZ1 TNFRSF12A
Column: 41467_2021_22139_MOESM5_ESM.xlsx-Figure_1-Source_Data_for_Fig_1_Source_data_for_boxplots_in_Fig_1d

Genes (5): SOX2 AR SYP GAPDH FOXA1
Column: 41467_2021_22139_MOESM5_ESM.xlsx-Figure_4-Unnamed_1

Paper: PMC8010057
